Paper: PMC7521330
Source: Rummagene, which extracts columns of genes from supplementary tables. Genes are given as human symbols even where the study used another organism, and not in the table's order.

Column: JCLA-34-e23409-s003.docx-0-Located_gene
Caption: altered most remarkably between NPC tissues and adjacent normal tissues, were enlisted in Table **S2**  Table S2  Click here for additional data file
Genes (12): EML6, CIT, KITLG, FOXM1, LRIG3, CD109, CALN1, NUAK1, KRT15, RASGRF2, SYNE1, EXOC3L4
